Paper: PMC6625436
Gene lists read by software from the paper's tables and supplementary files (Rummagene). Names were converted to human gene symbols, whatever the organism studied; row order is not kept.

Column: mmr-20-02-1683.nxml--Unnamed_6
Caption: and integrin subunit α (ITGA) 4 may be hub genes in the PPI network (**Table II**)  Top 30 genes ranked by topological characteristicsVEGFABMP4CTNNB1GNG4AKT1POTEJSH3GL1IL10ICAM1MYCADCY5SOCS3CCL5ITGA4
Genes (20): ADAMTS4, ADCYAP1, AMTN, ANGPTL4, CCL2, CCN6, CLEC3A, COL9A1, FAM3B, GARIN4, GPD1, GPT, ITIH6, PKIB, SAA1, SERPINA11, SLITRK6, SOCS3, ZIC3, ZMAT4

Column: mmr-20-02-1683.nxml--Genes
Caption: and integrin subunit α (ITGA) 4 may be hub genes in the PPI network (**Table II**)  Top 30 genes ranked by topological characteristicsVEGFABMP4CTNNB1GNG4AKT1POTEJSH3GL1IL10ICAM1MYCADCY5SOCS3CCL5ITGA4
Genes (34): ADCY5, AKT1, BMP4, CCL2, CCL5, CD40LG, COL10A1, COL13A1, COL22A1, COL2A1, COL4A2, COL6A1, COL6A2, COL9A1, COL9A2, COL9A3, CRTAP, CTNNB1, GNG4, ICAM1, IL10, ITGA4, KBTBD7, MYC, NMU, NMUR1, NT5E, PIK3R3, POTEJ, PPIB, SAA1, SH3GL1, SOCS3, VEGFA

Column: mmr-20-02-1683.nxml--Genes_1
Caption: and integrin subunit α (ITGA) 4 may be hub genes in the PPI network (**Table II**)  Top 30 genes ranked by topological characteristicsVEGFABMP4CTNNB1GNG4AKT1POTEJSH3GL1IL10ICAM1MYCADCY5SOCS3CCL5ITGA4
Genes (34): ADCY5, AKT1, BMP4, CCL5, CTNNB1, CTTN, EXO1, FOXO3, FZD9, GBF1, GNA12, GNG4, GPR153, ICAM1, IL10, ITGA4, LMNA, MYC, PLA2G4F, PLD4, PLK3, POLQ, POLR2D, POTEJ, RBBP4, RPS18, SH3GL1, SMG5, SOCS3, SUN2, TBC1D10B, TBL2, VEGFA, YWHAZ

Column: mmr-20-02-1683.nxml--Overlap
Caption: and integrin subunit α (ITGA) 4 may be hub genes in the PPI network (**Table II**)  Top 30 genes ranked by topological characteristicsVEGFABMP4CTNNB1GNG4AKT1POTEJSH3GL1IL10ICAM1MYCADCY5SOCS3CCL5ITGA4
Genes (14): ADCY5, AKT1, BMP4, CCL5, CTNNB1, GNG4, ICAM1, IL10, ITGA4, MYC, POTEJ, SH3GL1, SOCS3, VEGFA
